Paper: PMC12795267
Gene lists read by software from the paper's tables and supplementary files (Rummagene). Names were converted to human gene symbols, whatever the organism studied; row order is not kept.

Column: KADI_A_2611481_SM4411.docx-0-Gene
Genes (10): MMP3, CCL2, SOD2, CDKN2A, IL6, SERPINE1, CAT, TP53, CD68, GPX1
